Source: Rummagene, which extracts columns of genes from supplementary tables. Genes are given as human symbols even where the study used another organism, and not in the table's order.

Genes (12): FGF17 FGF16 FGF21 FGF10 FGF23 FGF5 FGF18 FGF2 FGF7 FGF6 FGF20 FGF22
Column: v1.xml-Table_1-Mitogenic_activity_of_FGFs

Paper: PMC5453246
